Paper: PMC7156481 (part 2 of 7)
Gene lists read by software from the paper's tables and supplementary files (Rummagene). Names were converted to human gene symbols, whatever the organism studied; row order is not kept.

Column: 41467_2020_15543_MOESM10_ESM.xlsx-Data_S6_resting_cell_markers-Unnamed_1
Caption: type in a single reaction (Methods and Supplementary Fig. 4). In total, we profiled 52**6**  Supplementary Data 6
Genes (472): CAMK4 CKLF ITGA4 PCSK7 CTSC SLC3A2 ANXA11 HLA-DRA RNF167 PKM PAG1 RPS23 NUCB2 PPP2R5C SH3BGRL3 ATP5PO CFL1 NIBAN1 NHERF1 LGALS1 CFLAR HLA-DRB1 TLN1 CCL5 NSG1 LRRFIP1 RAP1B MSN GPR183 C1orf162 GLIPR2 RPS6 YBX1 RPL8 RPL36A CCDC85B LY6E ACAP1 ANXA2 LPCAT1 JPT1 SQSTM1 ID2 PLAC8 KLF6 IFITM2 ZNF90 PYHIN1 ARID5B IL6ST PAXX GYG1 ABI3 PYCARD TPM4 TAGLN2 HCST SMC4 PPP1R18 PPP1CA APMAP IL7R PTPRC DNPH1 KLRG1 RPS26 TPST2 LCP1 PPA1 CD2 EZR MT-CO1 GYPC GNLY SH3BP5 RPL32 MT-ND5 TPT1 ZFP36L2 RAB27A UXS1 RPL36 PTGER4 YWHAQ CCDC107 TESPA1 RPS18 DYNLL1 TBC1D10C TMEM204 UBB IL2RG CEBPD CLDND1 LSP1 PTGER2 CD3D NKG7 SLFN5 PASK CTSW TNFSF14 RPL37 CAST PSAP SYNE2 SRGN BIN2 ARPC1B CORO1A CUTA CCR7 RPLP1 XBP1 RPL24 RNF213 FCRL6 PPP1R14B RPL6 RPL12 BEX3 AQP3 PTPN22 EEF2 RASSF1 H3-3B RPL29 TMC8 GPX1 PLP2 SYNE1 ID3 HLA-DPB1 IL10RA EFHD2 IQGAP1 TXN MT2A RPL31 DHRS7 SNRPB RPS14 PRDX1 TSHZ2 HLA-B RASAL3 SEC61B HCLS1 JUN OASL S1PR5 RPL22 EVI2A TMEM50A MT-CYB HLA-DQA1 ANXA1 TIMP1 SAMD3 KLF13 RPS21 CLIC1 CD99 GSTK1 TRADD SEC11C SSR3 STK17A PITPNC1 F2R COX6A1 MYO1F LDHB B2M TMEM123 YPEL1 RSL1D1 RPL18 FUT7 CAPN2 TXNIP CTSD RACK1 FOXP1 PSMB9 TALDO1 TMIGD2 FLNA IRF1 TMEM59 RPS9 JAML COTL1 MYO1G NACA MACF1 ATP2B1 FHIT LTB LPAR6 ARF6 CD48 PRDM1 CHST12 ARPC2 MYL6 CTSL PIK3IP1 TRABD2A ARHGAP30 EMB ACTN4 TSEN54 ANXA5 YWHAH RPS8 FGFBP2 SATB1 ADAM8 LRRN3 TMEM258 LYAR RCAN3 NHSL2 CD27 GBP5 SERINC5 TNFSF13B S100A6 GZMH THEM4 NELL2 CMTM8 ZBTB38 SERF2 PTPN7 LITAF HLA-C IER2 OPTN SORL1 RGS10 RPL9 ZEB2 NDUFS6 AHNAK SSR4 IL32 JUNB PPIB EOMES RCBTB2 HLA-A STMN3 EMP3 ACTG1 S100A10 ABHD17A PLAAT4 CD53 RPL19 FKBP11 MT-ND4L SLF1 NUDT5 CMC1 RPS3A TGFBR3 APOBEC3G RPS13 APOBEC3C GZMK BTN3A2 SPN CORO1B STMN1 CD3G LMO4 ATM CDC42EP3 ICAM3 TYMP CYRIB CSTB CPNE7 LDLRAP1 MT-CO3 GPX4 RUNX3 RPL3 ARPC3 EEF1B2 CD52 HLA-DRB5 RPS12 SLAMF7 ZC3H8 PDLIM2 NCK1 RGCC GZMA GPR171 SELL TCF7 NPM1 AKAP13 RPL34 AKNA LAPTM5 ITGB1 GIMAP4 HINT1 RPLP0 PARP8 GIMAP1 VIM TSPO HLA-E DDT FXYD5 ZNF683 RPL4 TNFRSF25 RPSA KLRB1 ITGAL REEP5 PABPC1 TINF2 DOK2 GZMM TMX4 SCP2 SIGIRR ARHGDIA LIMD2 PRF1 C1orf21 NBEAL1 DSTN MAL HLA-DPA1 PRKCA TMSB4X GUK1 GATD3 RNASET2 UCP2 ALOX5AP SMDT1 CRIP1 CD6 SH2D1A MATK NACA2 RAC2 TIGIT FCMR OAZ1 OCIAD2 CYSLTR1 PATL2 BLOC1S1 CCL4 H3-3A PTGDR SEC61G NAP1L1 RPS5 ARPC5L MT-CO2 IKZF3 GNPTAB IMPDH2 RORA PDCD4 TPM3 FYB1 LDHA CST7 SP100 MYL12A VSIR PGAM1 CD63 HLA-F TAOK3 CD81 EIF5A RPS4X ITGB2 THEMIS TPI1 LMNA RPL39 DGKA PFN1 STOM SPCS2 CXCR3 MGST3 TBX21 WIPF1 NPC2 RPL38 ACTN1 ACTB EVL MT-ATP6 GAPDH C12orf75 EIF3E RPS2 FERMT3 SPINT2 MT-ND2 HSPD1 CD74 MYC CCNI FMNL1 PLEKHF1 NCOR1 PLEK P4HB CALM1 GIMAP7 PDIA6 TMSB10 CYBA LEF1 MARCKSL1 PTP4A2 GLIPR1 BIRC3 DUSP2 S100A4 BBLN SELENOS CAPG RPL11 S100A11 HOPX MYH9 CLEC2B MBP RDX ADRB2 ITM2C SQOR ANXA6 EIF3H RHOC SIRAL2 CXCR4 BZW1 RABAC1 TAPBP CD82 TGFB1 IL6R RPL13 PARK7 SH3YL1 HLA-DQB1 ST13 MT-ND1 GATA3 LIMS1 CAP1 CYTH4 LGALS3

Column: 41467_2020_15543_MOESM10_ESM.xlsx-Data_S6_stim_cell_markers-Unnamed_1
Caption: type in a single reaction (Methods and Supplementary Fig. 4). In total, we profiled 52**6**  Supplementary Data 6
Genes (1752): TNF ANP32B MT-CYB LCP1 OCIAD2 IFT25 ERP29 CUL9 IFITM1 PRMT1 CASP4 NOP53 BCL2L12 LBH CYCS IL13 MIS18BP1 RPA3 ZBP1 RPL15 UFD1 PFDN2 TMEM273 CXCR3 H1-0 LTB HELB CEP57 IMPDH2 PIM3 EOMES PDIA4 COPE ADM SLC7A5 HOPX SOCS1 RAB27A ZC2HC1A VAMP5 WDR1 STAMBP BOLA3 RPL36 ARHGDIB RCAN2 MED10 PRNP HNRNPA2B1 NCF2 MT-ND1 RPL9 STING1 CD74 PDCD6 STRIP2 RAB5C TUBA4A NARF RPL12 RPS25 SELENOM DIXDC1 MTDH EEF1A1 RBCK1 TBC1D1 LUZP1 TPI1 APEX1 NR3C1 NEDD1 PRDX5 ARHGDIA SHMT2 CUL4B PARP14 KLF6 BATF3 CD68 CLIC3 ARPC5L GJB2 CCDC85B FBXO32 AAK1 ATF3 GLUL RIPOR2 RHEB PNRC1 TNFAIP3 PCBP1 RPS21 TNFSF13B RPL8 HLA-DMA TRABD HCST CDK5RAP2 LMO4 CD53 TMBIM6 MANF VDAC1 KPNA2 NANS CHEK2 FKBP3 LGALS3 RPL7L1 SLAMF1 APOBEC3C RAD51AP1 BNIP3 CEP55 ITGAX CNDP2 MRPL51 TNFSF10 LGALS3BP PLIN2 SP100 IDS ARMCX3 GLIPR1 RPS13 RPS29 PCNT TMEM50A BAK1 MCUB NCAPD3 DUSP2 RNF125 GSTK1 ARF4 MXI1 SYNE1 CD99 S100A10 ZNF622 GNAI2 TMEM258 FNBP4 H1-1 ARMH1 EPS8L2 EML4 PRF1 RHEBL1 NUCB2 PTMS AKAP13 NCAPD2 TAF1D FABP5 TOMM20 HMGN1 RPL3 GBP4 CDC123 CDK4 ENO2 MCM7 OAS3 SON RAN SLC16A3 BRD7 UFM1 ZBTB43 EIF4B EIF3L CCL3 GSTP1 PTGER4 MCL1 FOXP3 FANCI CFDP1 EMB NSG1 SAE1 OXNAD1 EID1 LAIR2 IER3 CLIP1 ISG20 IKZF1 COX17 HCLS1 RTN4 PLEK RPL22L1 SQSTM1 TALDO1 CLTA IFIH1 HAPLN3 CARHSP1 CORO1B POU2F2 NDUFA13 FAS LBR NAA38 DEPDC1 LGALS8 TJP2 FAM162A LCK MX1 NDC80 CBX5 ALDOC MT2A DOK2 OSM H2AZ1 CDKN2D NDUFB10 CHCHD2 FUNDC2 HLA-B CENPK C6orf141 PPM1G RPS10 SPEF2 CAVIN3 NDUFAF3 COXFA4L3 PGM2L1 GPX4 CEBPG ACTR2 ETV7 SPCS2 CCL5 NUDT1 KNSTRN HMGCS1 GBP1 ANK3 CKS1B UBE2L3 SLFN5 RPS11 C12orf75 CYFIP2 MESD MGAT1 ZNF292 HDIP1 HMOX2 H1-3 HSPA8 PLAC8 PRDX4 MYO1F NT5C3A DNAJB1 PPP2R5C MAP1LC3B GOLGB1 APOL2 EZH2 BAZ1A COX7A2L UGP2 HMGB3 TLE5 FUT7 DHRS2 HPCAL1 HNRNPD RPS12 ELL2 DIAPH3 RNF213 STARD4 APOL6 APOD ANXA2 GBP5 C6orf62 PGP GZMB MRPL13 TROAP RPL10A TXNDC17 BTF3 RNASEH2C NME1 VPS37A JAKMIP1 RACK1 ARPC5 RBKS LSM5 PTPRC H1-5 PRDX2 HELZ2 CCNB1 ZRANB2 IFI44L RAC1 MRPS26 SH3BGRL ZC3H12D SRSF3 PSAT1 IL1R1 HLA-E UPRT PGAM1 ADTRP CKAP2 TMPRSS6 BIRC3 METTL26 RABAC1 ETHE1 PRR5L ITM2B CCL28 TAGAP TOP1 AHR ITGB7 ENDOD1 BNIP3L BCL2A1 MRPL41 TIMP1 H3-3B NUCLEOLIN SOD2 IRF1 YBX3 CCT8 RNMT PTTG1 HLA-C UPP1 PHF11 EIF5 DGKE ACTN4 RFC4 TOPBP1 TRIM38 PLSCR1 SELENOS RPS19 ASF1B SDCBP FGFR1OP2 KIF22 SLC43A3 SSRP1 DBF4 SRP9 FTL DNPH1 SFPQ CPSF6 STAT3 TMEM165 CAPG HLA-DPA1 IRF7 ZNF282 PRDX1 ZDHHC12 SYNCRIP E2F8 GNG8 TUBB4B UBB SOCS3 DNAJC15 CNP LIMD2 PLAUR EEF1B2 LY96 ATP6V0B DRC9 CCNI SESN3 PLEKHO1 AIF1 EIF3E XRN1 ATP6AP2 TM9SF2 SAR1A RRM1 CLK3 RHOG KCNN4 CSRNP1 GRN SHFL SRP72 C1orf21 SUSD3 CNPY2 NECAP2 MT3 TUBB PSMB3 RPS2 STAT2 PRR13 TUBA1A AURKA ACADVL NDFIP2 ATAD2 NMRK1 TYMP SCAMP2 NAE1 GRAP2 NFKBIZ CCT7 SLA2 IFI44 LYST SMARCA5 GCNT1 PPAN RBM8A DCTPP1 COX7C PDCD4 LDHA C1orf56 MBP RBPJ RRAS2 TNFRSF12A EZR RPL31 ILF2 SYTL3 ILF3 IL21R HERPUD1 PARP12 DDX21 MYCBP2 RNASET2 MGST2 CD37 CCDC117 SH3BGRL3 CD3D SPINT2 XRCC5 PDE3B RASGRP1 S100A4 AKAP12 PSMC3 SYNE2 PSMB1 RANBP1 XRCC6 EMP1 C1QBP FTH1 RPL27 HLA-DRB1 RPL6 RIGI CDC42EP3 PA2G4 SMCO4 DTX3L PIK3IP1 CTSH HNRNPH1 EPAS1 SETX PRC1 MND1 RAP1A CLEC2D SRSF5 VPS29 PLGRKT C19orf12 MRPS11 EEF2 ZNF706 LIG1 NAP1L4 TSPO ZWINT ENSA CYRIB IL27RA DYNLRB1 PSMD11 TPM4 RAB8B RPL27A PML YPEL5 RPS7 NASP SNRPG RTKN2 SAMD9L SSR3 ITGB1 HSCB RPL5 WDR54 NEIL3 DESI1 ICOS CD164 DDX60 GLB1 PBXIP1 NFKBID ATP6V0E1 MIF SMC4 CYC1 MSC MPZL1 ECH1 SERPINB1 RPL39L GMNN CCND3 NOB1 AFAP1 SCML4 TNFSF14 RAB9A BUB3 ANXA6 COX8A IL1R2 XBP1 KIF23 RAB2A RPL36A DNAJB4 FYB1 TPR ANKRD37 SDHC LRP10 MRPL28 ZFP36L2 IL10RA GPR171 NEDD9 NFE2L2 RPS9 SQLE HSPB1 RBMX ARPC1B ATG3 DUT ZNF101 DDX46 PSMB6 ZNFX1 VSIR PSMB8 MEAF6 TIGIT HLA-DRA CHD4 PERP SLC39A8 CKAP5 SRSF2 PTPRN2 BRCA2 CMPK2 ARPC4 SIAH2 AURKB SAMSN1 IFIT3 DDIT3 PTMA HELLS NDUFS8 CHCHD10 TXNIP CLSPN PYCARD YWHAH SRM GNL3 CTLA4 PSMC5 GNPDA1 SNRNP25 REL F2R GPI HAVCR2 EPSTI1 LAG3 TRIM56 RPS15A NSMCE1 CSTB CD59 SLC2A3 DEDD2 ISG15 EXOC2 BICDL2 PLP2 EGR1 SEC61B HSPA1A ARID5A ABLIM1 H4C3 INSIG2 IGFBP6 CENPE MKI67 RPLP1 LAYN RPS3 BUB1 PPFIBP1 GYPC IFIT1 LAT CXCR4 PMAIP1 CALM1 BEX3 NUP37 ETS1 MYC CDV3 PAXX LYRM4 DYNLT3 CD247 FGD3 CCL20 AEBP2 VDAC3 PTP4A1 CHORDC1 JPT1 APOBEC3G PNP LEPROTL1 PALLD SPPL2A SRSF9 CTSC HIF1A CTSB TOP2A MT-ND4 SPRY1 PSMA7 RGS1 PIK3R1 CDCA7 CASP1 MAGEH1 HMGB1 LEF1 SLTM RPS17 DDX39A PARP10 HSP90AA1 CHURC1 FRMD4B KLRB1 IL6R PARP1 LIF PAIP2 TNFRSF1B CHMP5 ANKZF1 MT-ND3 DDX3Y SPAG9 MDFIC STK4 HARS1 TMX1 CAPZA1 TMEM123 VCP HLA-F NFKBIA BIN1 NCOA5 IFNL1 UBC HDAC7 HNRNPAB ANKRD36C COX5A NCALD RBBP7 WSB1 MIMS1 NAMPT BHLHE40 EIF2S1 NACA LCP2 FLT3LG CYBA SLAMF7 MZT1 STK17B SEC61G SKP1 RGS10 CTCF EHD4 NUCKS1 PPP1R2 GK GNRH2 ACTR3 NCAPG HILPDA P4HB SELPLG CD3E PYHIN1 SLC3A2 LIMS1 MAP1LC3A HLA-DRB5 RPL22 MCM6 EVL HLA-DQA1 RPL38 PTGES3 CALM2 ACOT7 SP110 UTRN SPN IL2RA PRG4 PFKFB3 IRF9 CLIC1 ZBTB38 TNIP3 GZMA H1-2 SRPK2 IL4R LY6E SERPINH1 SAT1 NDUFS6 FAM111A CD82 RPS27A LTA4H NDUFV2 COX6B1 ENTPD1 TXK IRF4 OASL ETS2 S100A11 CASP8 DNAJA1 BUB1B RPL41 PSMC2 MT-ND6 FKBP1A EEF1E1 USP18 GNLY IDH2 STK17A SAMD9 CD69 ERN1 ANKLE2 HNRNPA3 IFIT2 TMSB10 APOL3 DNAJC2 GGCT PPP1R14A PSMG1 NRN1 RPA2 DENND2D PMVK POLR2H TMEM106C CYSLTR1 PSMD7 SLC25A26 P4HA1 CYTIP H2AC12 MACROH2A1 CAPZB RIMKLA FKBP11 LAMTOR1 CD44 GIMAP2 RBMS1 SAC3D1 NFKB2 LGMN ARL4C FOXP1 MIA3 GTF3A ABRACL CXCL10 SNRPA1 KIF20B JMY AK2 HCFC1R1 GSDMD BCL11B TMEM160 ANKRD44 DDX5 PSMA3 CCNL1 EMC3 MAGED2 KIF2A CDK6 CHMP4B TNFRSF9 UBE2T AHCY MICOS10 TAP1 PRR11 DYNLT1 SMC1A TRIM22 H2AC20 ABI1 CHI3L2 MT-ND2 EIF5A PSIP1 EXOSC1 ITPR1 TAP2 CD226 LSP1 CHST12 PSMA5 UQCRB OPTN TBCB CD2 TNFRSF25 LRRFIP1 GLRX GCSAM SYNRG HSPA1B PPID GPR155 DEK CCM2 TRAF3 SLC71A1 PPP1R15A CAP1 BIN2 DUSP6 SDF2L1 HLA-DQB1 GTSE1 H2AX NSD2 RPS16 TNIP1 IL4I1 HTATSF1 TRIR IQGAP2 NEURL3 FGFBP2 ATP5MC1 DSTN NDUFA9 PLAAT4 CSF1 F5 REXO2 PRKAR1B MX2 DUSP1 IRF2 LPAR6 UBE2S CYP1B1 ESD FBL EPRS1 TK1 RYBP TMA7 CCL4 S100A6 STMN1 B2M NR4A2 SURF4 CDC20 RGL4 IQGAP1 G0S2 SNRPF RRM2 CD96 DDX17 VDAC2 TM2D3 RAD23A GADD45A RHOF SIRPG EIF1 RPL30 FAM111B PFN1 YBX1 SAMHD1 RPS8 CENPH HP1BP3 RAB5IF BLM MT-ND4L TSC22D4 SAMD3 GEM CIB1 HNRNPH3 SET GCH1 FHIT NAP1L1 KNL1 PHF3 CDCA4 N4BP1 HINT2 CD7 PLAU COTL1 PPP1R14B RPS18 SERPINB9 UBL3 RPS6 H1-4 XAF1 ARHGEF3 CALHM6 SYF2 UBE2C RRS1 RAB29 RPL7A SPATA13 PNN KIF2C BSG TNFRSF4 POLR2K ACOT9 RPL4 LRRC32 CDK2AP2 GYG1 MCM5 STAG3 CRIP1 ZFAND5 LRBA DNMT1 TPT1 ERO1A ANKRD22 HSH2D H1-10 ATP5F1E GNG5 C12orf57 CHAC2 SLIRP CALM3 IARS1 BLVRB CCT5 WDR33 TCEA1 BZW1 TRIM69 HDAC1 MID1IP1 TUBA1C NDUFC2 RPL18 MYO1G HMGN3 VIM CD200 LAPTM5 PPP1CA NPM3 TNFAIP8 OGFR HNRNPF GPR183 EVI2A SNRPE MAL PRXL2C LIMA1 PSMA2 FNDC3A FXYD5 TCP1 GAPDH AKR1C3 EIF4G2 EED TMPO TNIP2 CD47 RNF145 TRIM14 MACF1 PPIA NUDC CD55 SRSF10 CDCA5 THRAP3 RAD50 DRAP1 STUB1 PHGDH IER2 TRAPPC1 PRDX3 MZB1 GALM NUB1 WARS1 GMFG CD4 AIM2 SINHCAF RUVBL2 DUSP5 MYBL2 DHX58 TWF2 ZFP36 PSMB2 TXN SNX9 CD27 CEBPB CCL17 COX6C CDKN3 CARD16 WDR76 STAT1 CCNA2 GINS2 LAP3 RPS26 CYB5A RPS24 SELENOK CDT1 RCAN3 ESCO2 DEPDC1B VKORC1 MT-CO2 HSPH1 FBXO5 ARHGAP25 AOAH GTF3C6 SLA RGS16 ANXA1 CNN2 IL2RG PLCG2 PHF19 GZMK CENPM DDT SH3BP5 SQOR DNAJC9 KIF5B LDHB SARAF ORMDL3 NKG7 PKM CD3G IFI16 SLC25A3 SERPINB6 TRAM1 DTYMK BAX CCL3L3 SOD1 CANX GNA15 TRIB3 RPL28 DEGS1 CKLF MRPL20 CD40LG IL17RB AP3S1 SLBP ZEB2 RPL34 NPC2 ANKRD12 INSIG1 CCT4 NCF4 FIBP FAM3C CDCA2 TANK HMMR BTN3A2 HSPA5 MXD1 SLC4A7 AHCYL1 ATM SAR1B CCPG1 POMP UBE2B TSC22D3 DBI RILPL2 TAF7 ARHGAP11A MTHFD2 TAGLN2 RPL23A LRRC28 RER1 PYCR1 SH2D2A CYSTM1 TTC39B CENPF RSAD2 ATP1B3 DNAJB6 SLC1A5 PTPN1 RESF1 ATP6V1G1 ETV3 NAPSA ADAR ITGAE LMAN1 GNPTAB C14orf119 IL2 MFHAS1 IL5 CLDND1 CD28 PARP9 PLK3 MRPL33 RPL23 IKZF3 RPL11 USP3 TUBA1B APOBEC3H CCR7 LGALS1 HAX1 FDPS HTATIP2 ARID5B GADD45B IER5 MYL12B CTSS CYLD PPDPF VAMP8 RASAL3 ALOX5AP IL1RN C21orf58 TYMS OFD1 IFITM3 HMGN2 TSHZ2 PTP4A2 PDIA6 RAC2 RAB7A LSM12 IL9 PSMB9 RSL24D1 BANF1 UQCC2 CSF2 SBDS SYNGR2 ZBED2 CCT6A SRI THEMIS KDSR CGAS CISH PSMD8 DBNL IL18R1 MYDGF CTSA RAB11FIP1 SPAG5 IFITM2 ITGB2 SPC25 FDX1 GCLM JMJD1C RANGAP1 ZBTB32 MALT1 PPP4C JAK1 OTUD1 FOSL2 NEK2 PSME2 OLA1 PELO EFHD2 MGST3 SPOCK2 MT-ATP6 U2SURP ANXA2R USP1 HLA-A ANXA7 RPS5 DDIT4 NIBAN1 RPL7 TRAPPC4 BAZ1B CFL1 PSMA4 CAPN2 TKT CKAP2L TAPBP SRGN CMC1 POLQ LEPROT NDFIP1 PBX4 GPSM3 RPL35 PPIB CHAF1A PLK1 IFIT5 INPP4B RPL10 PTTG1IP NMI POLD2 SMC3 ZC3HAV1 IL32 NPM1 ITGB1BP1 CLK1 COX20 RPS23 AHNAK SKIL SRSF7 NOP56 TRADD IFNG TRANK1 ARLN RPL37A UBALD2 ID3 POLR2L RPS3A SUPT16H IVNS1ABP HSP90B1 SNRPB GIMAP6 NCOR2 UBE2L6 NBEAL1 KIF11 NDUFAB1 RPL29 YEATS4 CTSD ATP6V1D ATP5PB TES EIF4EBP1 RNASEH2A CD48 PIM2 TPM3 HMG20B ZFAND2A SNX6 HM13 CENPA MT-CO3 LMO7 RPP30 WIPF1 SMAP2 N4BP2L2 HSPE1 ARHGAP30 CD63 RAB13 FEN1 DDX60L PPM1K MYL12A NUDT4 RPS14 RPL37 DNAJC12 AHSA1 CHEK1 OAS1 HNRNPA1 RPS4Y1 RPL21 CMSS1 KRT10 CTSW LPIN2 TMEM59 GCHFR REEP5 GZMH TMED2 EIF2S2 ANP32E ALDOA HES4 UBL5 ARPC2 MLLT3 UBN2 DHRS3 ADAM19 NFE2L3 TMIGD2 BET1 ACTB SERP1 EBNA1BP2 ZC3H7A NDUFA6 TACC3 CD52 HMGA1 MPHOSPH9 BCL2 CACYBP SDF4 JAML BEND5 PRKCA HNRNPR MT-ND5 SMCHD1 BIRC5 SEC11C PSMD14 ACP1 MZT2B AQP3 MRPL46 IFNB1 GZMM CHD2 CSK PSME1 BABAM2 MLF2 TFDP1 RPL13 IL16 RPL18A YWHAB CST7 B4GALT5 PNPT1 TRIM21 SMIM26 CYBC1 ATP5F1A TRAF1 B3GNT2 INPP5F SUB1 VMP1 DAPP1 SIVA1 KIF15 CISD3 PPP1R18 MDK FLOT1 PSMD12 PRKD2 WDR45B RPL24 SMC2 RTP4 PTGIR H3-3A PCNA NUDT5 EGR2 TMEM140 FURIN ITGA4 MCM4 IL2RB DAD1 ATAD5 HERC5 GFUS EGLN1 AHCYL2 BTG1 RPS28 CD70 HSPA9 CDCA8 RPL14 MDH1 SPATS2L RPL32 NDUFB2 LSM4 STIP1 BRCA1 ARGLU1 RPLP2 CENPW RAD21 UBE2Z ATP5F1C C1orf162 NEDD8 ANXA5 RBBP8 ADD3 DDX41 RGCC H2AJ DEF6 REV3L IFI6 NDUFS5 IFI35 HSP90AB1 GIMAP1 IL7R DLGAP5 MVP PTGER2 SLC25A5 NR4A1 TRAT1 RPL39 ATP5F1B DUSP4 PELI1 CREM GATA3 ZFP36L1 CD79B RABGAP1L PABPC1 CTSL SRP14 LRPAP1 ETFB SNRPD1 RPL13A TBC1D10C SNX20 JUNB CFLAR TRAF3IP3 UCP2 H2AZ2 TPX2 PRKDC ICAM3 ACAT2 BORA RUVBL1 NINJ1 RSL1D1 RPS4X ELF1 TBC1D4 PRDM1 SNX17 RORA TMSB4X GLUD1 PFKP RSRC2 MSL3 CITED2 PSAP SKA2 DYNLL1 PDCD5 TENT5C GIMAP7 CRADD SLC25A6 MAD2L1 CLEC2B CDC42SE2 EIF3A RGS2 HPGD ENO1 BCAP31 LMNA KLF4 PDE4B FLNA PAICS PBK LTA OAS2 UBE2N IFI27 NOC3L CALD1 ARID4B MCM3 CMTM3 RALA NUF2 DKC1 HLA-DPB1 ATP5MF HMGB2 ATF4 DAZAP1 IDI1 RPS27 KIF14 IRF8 PEBP1 CD38 PPA1 YWHAQ GIMAP4 CBX6 MAP3K8 RPL35A PRELID1 EBP RNASEH2B CD6 GOLGA4 EXOSC8 ARG2 GBP2 TXNRD1 EBI3 JUN HJURP LUC7L3 PCLAF SATB1 ACTG1 UQCRH LAMP1 USP15 RDX DNAJB9 LGALS9 KIF4A GRAMD1A BTG2 PGK1 ID2 ZAP70 ERH IRF3 UBA2 CENPU CALR RPL19 HSPA6 ADAM8 IGFBP4 RPSA HNRNPA0 NAPA CCND2 HERC6 SELL SLC75A1 SUZ12 CCNB2 CXCR6 BATF PLAAT3 ADGRG5 CCNG2 CKS2 PDIA3 GADD45G OSTF1 TRAFD1 BST2 UQCRFS1 APOL1 CDC42SE1 ARL6IP5 SLC27A2 TMEM243 MAF S1PR4 CAPZA2 CDK1 ARPC3 CMTM6 SGO2 ACP5 NABP1 NFAT5 FNBP1 HSPD1 GSTO1 PNISR DCTN3 EIF2AK2 NUDCD2 OSTC CORO1A EMP3 NUSAP1 TIFA ASPM DHFR RPL26 IL23A CDC37 GPBP1 RNF19A ANXA4 TNFRSF18 PDE4D ISCU PAK2 ANKRD11 ODF2L NCAPG2 TTC39C RGS19 IKZF2 ATP1B1 RPLP0 FNIP1 MYL6 CD58 HNRNPM

Column: 41467_2020_15543_MOESM6_ESM.xlsx-Data_S2_TN_Th1_16h-Supplementary_Data_2_Differential_RNA_expression
Caption: To understand TN and TM responses to T cell activation (TCR/CD**2**)  Supplementary Data 2
Genes (106): CHST2 ITGAL USP6NL TNFSF8 CD38 CD40LG DTX4 CD274 PGAP1 SIPA1L2 OSM ID3 FOXP4 SLC35D1 ST3GAL5 ITM2C ANK3 GZMH ASB2 BBS12 PRDM1 MT2A PIM1 ZEB2 IL12RB2 SPAG1 CCR7 IL12RB1 CD109 LIMS2 JAK2 ANKRD55 IL18RAP G0S2 FGF2 RAB11FIP1 RHOU FLT1 AK3 LPL LPP GZMB KIAA1671 MMD KBTBD8 BMERB1 GPR171 SACS GNAQ KLHL3 FAM184A IGFBP4 KCNA3 LMO7 FRMD4B WNT10A RARG ATP2B4 LIF B4GALT4 CFL2 IL6 FAM241A GCNT4 GPR65 MAP4K4 TMCC2 MIER1 GPR55 GATA3 ZBTB3 PSD3 SEMA4A SYTL3 SLC25A44 IGSF3 PTGIR IL2 RNF213 VAMP5 DPP4 CXCL9 COL6A1 MOSPD2 IL6ST CD244 MRC2 MALT1 CDK6 CD27 EPHX2 ELL2 IL23R CHML ZBTB32 SGK1 ISG15 IL18R1 IFNG IL21 PRDM8 MCTP2 NIPAL4 EED ADAM19 TNFRSF8

Column: 41467_2020_15543_MOESM6_ESM.xlsx-Data_S2_TN_Th1_5d-Supplementary_Data_2_Differential_RNA_expression
Caption: To understand TN and TM responses to T cell activation (TCR/CD**2**)  Supplementary Data 2
Genes (481): ITGA6 FAM131A ATM TGFBR3 MAP2K6 FOXP1 MYBL1 NPDC1 NEURL1 DMRT2 CACNA1F RGS9 NCMAP TMEM217 JAML HASPIN RIN3 SHC4 ENPP6 ID3 LAMC2 ITM2C S100A9 GPRASP1 GIPR SNAI3 SLC9A9 FHIT BCAS3 F2RL1 RDH10 ST7 ZC3H6 ITGA3 RASA3 FAM167A FMOD ALPK2 IL12RB2 CDC42EP1 SLC16A6 SPOCD1 MAST1 IL4I1 TTC21A KIAA1671 FOXB1 FAM171B FCMR ADAM19 IFNAR2 MYO7B MYH6 SULT1B1 EPS8L1 APOD MEOX1 DENND6B DGKI KLHL23 QSOX2 CACNA1I TLR10 NOVA2 RFX8 ENTPD1 DPP4 NETO2 TAFA2 AOX1 TUBB4A EFHD1 IFNG CLMN PAN2 BBS12 SLC7A8 PTPN22 ME3 PDE1B SLC25A44 GJB6 EBF4 LZTS3 GALR2 CA12 ACVR2A ZC3H4 DGAT2 APBA1 CDO1 MEGF6 SHC2 GPR34 TNIP3 KBTBD11 AFAP1L2 AUTS2 TRIM2 MAP4K3 NRP2 OLFM2 TMCC2 ZNRF3 IRAK2 GSDMA ANTXR2 VIM GPR84 BSPRY HPCAL4 FRMD4B HSP90AA1 IL18R1 PTGER2 TXK NARF EBI3 GPR150 SLIT3 CCL4 PRRT3 GAP43 MAP3K8 TNFRSF8 HAL ADAP1 JADE3 LGALS14 PPP4R4 LDLRAP1 TMEM178B IL23R ANKRD33B CXCL16 PRR15L PMEPA1 RORC TFRC PIK3AP1 SUSD4 MAP4K4 SLC2A8 PCOLCE2 FGFR1 TMT1A DYRK3 ZNF185 ITGA2 DDIT4L DMD TMEM45B IL13 IRF8 FERMT2 TMEM154 STMN3 GPT2 GZMK PALM2AKAP2 IGF2R SIGIRR ETV5 MT2A KCTD15 HACD4 NEBL DDHD1 WNT11 GEM ABCD2 USP31 MGAT3 NHSL3 DLL1 SDC4 NEK6 TSPOAP1 ZACN KIAA0825 CD40LG ACSBG1 DPF3 CLEC12A CSF2 SLC60A1 TGFB3 CRACD PRR5L STK3 RTP4 MAN1C1 NEURL1B ITGAE CATSPERB FAM241A ODAD1 TLR1 YAP1 FAM171A1 ZMAT1 GAB3 ZEB2 KDF1 PPFIA3 DENND3 ADAMTS1 MT1A IFNGR2 CYB5R2 TRANK1 FURIN CDK14 RGS2 PDE7B SLC35D1 RGS1 WWTR1 SCML4 FUT7 ITGB7 TBC1D4 EFR3B KLHDC8B MIMS2 VAV3 CCDC141 ABCA2 FGF2 WDFY3 MCTP2 COL6A1 VANGL1 CD101 AKAP12 PAQR6 CDK6 MAP3K5 IL21 ZBP1 CXCL10 EPS8 SEC61A2 SHISA2 DHRS2 CDC25A PROS1 FXYD7 HMSD ATP2B4 TAX1BP3 CD248 ARRB2 SLF1 CDC42BPG C1QL1 DOC2B IRAK3 BASP1 EML5 HSPA4L TNFSF4 ARHGEF11 BMP2K FLT3LG COL6A3 AFDN TSPAN33 FASLG ERVH48-1 KIAA1217 SLC26A4 FILIP1L PTPRE MGAT5B BACH2 JUP YPEL2 ASL LY9 STARD13 CHST11 EPAS1 FUT8 ABCA6 GFOD1 RNF213 DZIP1L SORBS1 TJP3 TBX21 STYK1 C4BPB CCDC80 PIR CCNA1 PELI3 MUC4 SOBP CEBPD TIAM2 GLIPR1 DOCK5 ARHGAP31 PLOD2 EPHA1 GPR18 MTUS1 SETBP1 RFFL METRNL MICAL2 GLIS3 LYPD3 PCDH12 C1orf162 PLXNA4 CDKL2 MTCP1 NT5C1A HKDC1 LPL MERTK HS6ST2 SNAP25 DOK5 ADAMTS6 SNX30 NCALD YPEL4 NDRG4 CDH3 EVL FOXP4 FNBP1L TMEM213 ATP1A3 L3HYPDH PRDM8 CSTF2 IL33R FAM43A HSD11B1 GPR55 IL18RAP KLHL3 MCF2L SAMD10 ROR1 SPNS3 C18orf54 LIF SEMA7A GOLGA8N LYN CTSL HSD17B1 ANKRD55 TCEA3 SNCA CLTRN ATP8B4 ENOX1 SAXO6 CLIC2 CDCP1 PPFIBP1 S1PR3 KLHL5 CPXM1 SESN3 TESC SLA ABCA1 EEIG1 TMEM92 HAVCR1 NR4A2 PPIF P2RX5 GNAQ AVPR2 ICAM1 EIF4G3 MTMR1 CD27 BOC MYOM1 TMEM71 B4GALNT3 RTKN NEXN FES GRHL1 CLDN23 SLC16A9 GLUD2 SLC25A10 GP5 SPEG APOBEC3H KCNMB4 ANK3 ADA2 EEIG2 NMT2 ZBTB25 IGFBP3 LMNTD2 RBM47 TBKBP1 PI16 NAP1L3 GPR183 COL18A1 PLS1 LY96 CRISPLD1 FN1 ICOS BMAL2 FANCB HHLA2 GLUL DENND2B EED PIK3IP1 PTPRO DNAJC6 COL1A1 GADD45G SLC8A3 BCL6B PLAAT4 DUSP5 LMNA CCR8 EHHADH IL31RA GTPBP8 G0S2 CREB5 AREG GCNT1 ANXA3 SEMA4A PLEKHG7 CLEC4F AFF2 CITED4 IL32 MYO1B DOCK1 MAML3 RASAL1 KCNH4 HECTD2 CALD1 MTMR11 GNB4 ALOX5AP MPP7 FRAT1 CLIP2 SYNPO GLT1D1 PHLPP1 STEAP1 DYSF APBB2 IL9R KLF9 RBMS3 MUC1 GALNT6 CGAS TAC1 WDR31 TOX2 HLF OSM

Column: 41467_2020_15543_MOESM6_ESM.xlsx-Data_S2_TM_Th1_16h-Supplementary_Data_2_Differential_RNA_expression
Caption: To understand TN and TM responses to T cell activation (TCR/CD**2**)  Supplementary Data 2
Genes (13): FGF2 IL12RB2 LAG3 IL18RAP IFNG LIF GZMH KIAA1671 HAVCR2 IL21 GIPR GZMB KCNK15

Column: 41467_2020_15543_MOESM6_ESM.xlsx-Data_S2_TM_Th1_5d-Supplementary_Data_2_Differential_RNA_expression
Caption: To understand TN and TM responses to T cell activation (TCR/CD**2**)  Supplementary Data 2
Genes (71): AARD ROR1 P2RX5 CXCL16 FAM241A IL21 GLIS3 CLMN PAK3 G0S2 SHISA2 IL9R TBX21 RNF166 HSPA4L NARF EFR3B SPNS3 EEF1A2 IFNG CRISPLD1 HS6ST2 PALM2AKAP2 DOC2B STEAP1 SOAT2 VAX2 IL12RB2 IL23R S100A9 ADA2 ENOX1 PRR5L S100A4 MT1A DOK5 IL6 TMCC2 B3GALNT1 ANK3 RBMS3 NT5C1A FCMR SIRPG BBS12 ITGB7 APBB2 EPS8 LPL IL18RAP TIAM2 CD9 SLAMF7 FRMD6 EML5 TBKBP1 PTPRU FN1 MAN1C1 EOMES RAB37 COL6A3 ICOS CLEC4F ANXA3 PPFIBP1 C1orf162 DGKI MYO1B FOXP4 HMSD

Column: 41467_2020_15543_MOESM6_ESM.xlsx-Data_S2_TN_Th2_16h-Supplementary_Data_2_Differential_RNA_expression
Caption: To understand TN and TM responses to T cell activation (TCR/CD**2**)  Supplementary Data 2
Genes (289): TRIB1 SLCO3A1 DTX4 NDFIP2 SATB1 CD274 ADGRA3 CCL20 YWHAQ RAB27B BST2 GIMAP1 ZBTB32 TCF7 IL1RAP CALD1 PRG4 MYO1B TMCC2 DUSP6 CDH23 SYTL3 ADGRE2 NELL2 ISG15 RAB11FIP1 PACSIN3 TRAF3IP3 FLT1 OAS2 CD55 IGFBP4 RPS6KA5 NFIL3 IL10RA STAP1 IL21 SUOX SPINT2 MVP IFI35 SLC9A7 GIMAP8 TMEM71 CISH CXCL10 CD109 SGPL1 SLC9A3 GRAP2 MAML2 LIMA1 POU2AF1 ENC1 LITAF STK26 PHF20L1 GAB2 DHRS3 GBP6 SLC26A11 KLHDC7B NIPA1 ETV7 SOS1 RASGRP1 SEMA4A GPR55 RUNX2 TANC2 TBKBP1 SLC35E4 TBC1D19 MRC2 ASCL2 RBMS1 HAPLN3 CD47 B3GNT5 CD82 IFITM3 BCL2L11 AFF1 SIRPB1 LRRC8C TNFRSF13C ACVR1C ERMN LY9 CD27 NCOA3 TNFAIP2 CEACAM21 ASAP1 GALR2 TRERF1 PANX2 SYT7 SH3BP5 FOSL2 IL4I1 TMEM156 PLCL1 NOG CPNE8 KAT2B TYMP SLC37A3 FGF2 MAOA IL9 GPCPD1 CRADD OSBPL1A IL1B PSD3 N4BP2 TIFA DACT1 CXCR4 NLRP3 GSTO2 EOMES ISG20 BCL2L14 FEZ1 RBMS2 ITPRIPL2 ZC3H12D SIRPG TRIM22 CHI3L2 G0S2 EBI3 PRRG4 C10orf67 MAP3K14 EVA1B ANKRD33B S1PR3 ATXN1 BLTP3B RNF144A TRPS1 CA11 ATP10D AMPD3 EEIG2 SETBP1 CLMN PTGER2 ANKRD44 ADD2 EML5 PGM2L1 TIAM2 SLC27A2 CXCL11 EMP1 CD244 PTGIR ASB2 SULF2 S1PR1 ZNF443 IDO1 IFFO2 ST6GAL1 AGTRAP HRH1 RAI14 IKZF2 GBP5 IGSF3 ZNF831 ITGA1 FNBP1 CD48 CD84 SLAMF6 LPL NEK6 SLC16A5 ZNF217 PLEKHG1 CD74 SOCS1 PRDM8 CCR4 NPAS2 RRAGD SNTB1 RAB19 IFNLR1 ANXA1 KLF13 MYB SMAD2 GRAMD2B IL17RC ARHGAP25 GNAI1 CXCL8 LGALS9 ST8SIA4 CYTIP HRH2 DDHD1 DNAJB5 GIMAP5 MFHAS1 FRMD4B DUSP10 NKG7 HOMER2 RNF152 KIAA0513 CARD6 KIF2A PIK3R5 BMERB1 PPP1R16B SSTR3 DACT3 PAXBP1 C3orf18 SLC39A8 ITPR2 CCL22 APOBEC3G IFITM1 SHISA8 ANK1 GATA3 PRF1 RAP1A EREG CIMAP1B ID3 PLXNC1 SMAD3 NEK7 TGFBR3 PRKCA CYSLTR2 SERPINB8 LAG3 CDC45 GIMAP6 IL24 ATP6V0A2 ANTXR2 HAVCR2 UBE2L6 CXCL9 KLHL3 PDE4B KLF12 MLF1 IPCEF1 GPR183 LRRC8B PITRM1 CD58 RAB30 EVI5 SGK1 SLC22A4 PLXDC1 ABI3 GIMAP7 PP2D1 NOD2 CD200R1 ATOSB ADGRE5 GBP1 RNF125 GIMAP4 GBP4 HCAR1 LGMN TNFRSF11A PLAC8 OLFM2 CHST7 SLAMF7 NAPSA SNX10
